Source: Rummagene, which extracts columns of genes from supplementary tables. Genes are given as human symbols even where the study used another organism, and not in the table's order.

Genes (34): ALK APC ATM BCR BRCA1 BRCA2 CDKN2A CERK CFTR EGFR FAT1 FGFR3 FLT3 H3C2 HLA-DRB1 HNF1A IDH1 IDH2 IGF1R JAK2 MAGI1 MED12 MSH6 MYD88 NF1 NF2 NOTCH1 RET RYR1 TRAF7 TRIM33 TSC1 TSC2 UGT1A1
Column: 41467_2019_9272_MOESM6_ESM.xlsx-Sheet1-Unnamed_3
Caption: of patient variant candidates to calls that were generated independently by high depth whole-genome NGS4**2**  Supplementary Data 2

Paper: PMC6430799
